Paper: PMC9419559
Gene lists read by software from the paper's tables and supplementary files (Rummagene). Names were converted to human gene symbols, whatever the organism studied; row order is not kept.

Column: NA-003-D0NA00773K.nxml--Generation
Caption: as a function of dendron generation and relative concentration. The critical concentration limit (see **Table 1**)  Key properties for different generations of PAMAM dendron-grafted amphiphiles at the critical concentration limitG1G2G3G4G5G6
Genes (5): BAG6 C6orf47 CLIC1 GPANK1 PRB3
